Source: Rummagene, which extracts columns of genes from supplementary tables. Genes are given as human symbols even where the study used another organism, and not in the table's order.

Genes (18): ANGPTL5, ANO1, APOC1, APOE, B9D1, CEP126, EPN2, FHL5, GRAP, MAPK7, MFAP4, NECTIN2, NOC3L, PLCE1, SLC5A10, TOMM40, TRPC6, UFL1
Column: HBM-43-1787-s001.docx-18-Gene
Caption: We obtained GWAS summary statistics of BOLD amplitudes of **1**  Appendix S1. Supporting Information  Click here for additional data file

Genes (52): ACSM6, ALDH3A1, ANGPTL5, APOC1, APOE, B9D1, BCAM, BIRC3, CEP126, CFAP46, CYP2C18, CYP2C19, CYP2C8, CYP2C9, DPYSL4, ECHS1, EPN2, FADD, FBXW10, FHL5, FUT9, GPR63, GRAP, GRAPL, HELLS, INPP5A, KNDC1, LRRC27, MAPK7, MFAP4, MMS22L, MS4A2, MYOF, NECTIN2, NKPD1, NKX6-2, NOC3L, PDLIM1, PLCE1, PPFIA1, PRPSAP2, PWWP2B, RNF112, SACK1G, SLC47A1, SLC5A10, SPECC1, SPRN, STK32C, TBC1D12, TRPC6, UFL1
Column: HBM-43-1787-s001.docx-19-Gene
Caption: We obtained GWAS summary statistics of BOLD amplitudes of **1**  Appendix S1. Supporting Information  Click here for additional data file

Genes (66): ALDH3A1, ALDH3A2, ALKBH5, ANGPTL5, ANO1, APOC2, APOC4, ARHGAP42, BIRC3, BLOC1S3, CCND1, CEP126, CEP55, CFAP300, CLASRP, CLPTM1, COQ3, DPYSL4, FAXC, FBXL4, FFAR4, FGF3, FGF4, FHL5, FUT9, GAL, GPR63, GRAPL, HELLS, INPP5A, KLHL32, LGI1, LLGL1, MANEA, MFAP4, MMP20, MMP27, MMP7, MMP8, MMS22L, MRGPRF, MYOF, NDUFAF4, NOC3L, PDE6C, PDLIM1, PGR, PLCE1, PNISR, POU3F2, PRDM13, PVR, RBP4, RNF112, SLC35G1, SLC47A1, SLC47A2, SLC5A10, TBC1D12, TOMM40, TRAPPC6A, TRPC6, UFL1, USP22, YAP1, ZNF225
Column: HBM-43-1787-s001.docx-20-Gene
Caption: We obtained GWAS summary statistics of BOLD amplitudes of **1**  Appendix S1. Supporting Information  Click here for additional data file

Genes (7): FOXD4L1, OR52K2, PAX8, PSD4, SLC20A1, ZC3H6, ZNG1B
Column: HBM-43-1787-s001.docx-21-Gene
Caption: We obtained GWAS summary statistics of BOLD amplitudes of **1**  Appendix S1. Supporting Information  Click here for additional data file

Genes (8): CKAP2L, IL1A, IL1RN, IL36B, IL36RN, IL38, PAX8, PSD4
Column: HBM-43-1787-s001.docx-22-Gene
Caption: We obtained GWAS summary statistics of BOLD amplitudes of **1**  Appendix S1. Supporting Information  Click here for additional data file

Paper: PMC8933256
